Paper: PMC5340785
Source: Rummagene, which extracts columns of genes from supplementary tables. Genes are given as human symbols even where the study used another organism, and not in the table's order.

Column: 13321_2017_203_MOESM3_ESM.xlsx-Table_S2-Unnamed_1
Caption: The dataset composition is described in Table 1. In total there are 998,1**3**  Additional file 3: Table S2. The list of targets in the final dataset
Genes (1320): RPS6KA2 MPL CACNA1G MAP3K19 RIPK4 KLK3 TGM2 DCLK3 FFAR2 SRPK1 SMN1 NR5A1 ABCC8 MME TESK1 EPHA8 GSK3B SCN2A MC5R SCN9A USP2 GPBAR1 CA5B LGALS3 EYA2 TDP1 ACE RPS6KB1 TYMP PADI3 AKT3 HSD17B2 RPS6KA3 NAMPT CDK16 SLC18A2 BRSK2 STAT3 SLC22A1 HSF1 CACNA1I IKBKB TGFBR2 DYRK1B POLK F2R FDFT1 PLAT P2RY1 F2RL1 PRNP PAX8 OPRL1 TBXAS1 KCNJ1 ITPR1 ADAMTS5 KISS1R BAP1 MBNL1 GABRA3 PPARD ATM S1PR5 S1PR1 HTR4 NLK HIF1A MKNK2 PHOSPHO1 FEN1 KCNA3 CILK1 PRMT3 HCAR2 IKBKE HDAC10 TNK2 NEK1 MAP4K3 GRIN1 ATR RASGRP3 HSD17B1 ITGAL P2RY2 YARS1 SLC27A4 ADRB3 SNCA GRK5 DCLK2 AURKB EPHA1 RAF1 FABP3 MAP2K2 GRK7 MTAP SIRT1 AKR1C1 HCK SLCO2B1 SCARB1 MMP3 TAAR1 RGS12 HDAC7 PSEN1 KHK AVPR1A MKNK1 STK17A EPHA4 PADI4 SLC11A2 TAOK3 MAPK1 CSK RCE1 CDC7 HLA-A EPHX1 ALDH3A1 MMP15 HDAC2 SLC6A2 STK4 HTR1B MGMT GRK2 PLEC PTPRB ERN1 ALPL CDK3 FKBP5 NPBWR1 RET KPNA2 WNT3A NEK9 DPP4 MMP13 CTSB FGFR4 GLP1R NCF1 LCK MMP7 STK25 PDF TXNRD1 CYSLTR1 CYBB FAS HAO2 CDK2 GSTM1 KCNJ11 SLC10A2 CA12 PTGS1 PRKCD RXRA WNK2 HNMT CHRM2 CASR ADAMTS4 NR2F2 CD22 HDAC11 FGFR2 GBA2 EGLN3 TEK NMBR HDAC5 CD74 CIT BCL2L2 CYP2C9 MMP8 TRPC3 CYP2A6 SSTR4 GIPR RAB9A TLK2 STAT6 PAK4 HSP90AB1 PLG TRPC6 BRD3 MARK3 MAP3K2 SI MAP4K4 EDNRA CYP2C8 OXER1 SRMS CA1 PRKCB SSTR5 ROCK1 MUSK PTH1R BRSK1 AMPD3 FOLH1 ACKR3 PIK3CB TTK CACNA2D1 CCR1 CASP9 CA4 GUSB MYLK4 CYP2D6 IGFBP3 MERTK HDAC3 DAPK3 GSTP1 INSRR PLD1 DHFR ESRRB MMP9 GGPS1 SLC6A3 CHRNA4 NR1H4 PTGFR MAP3K12 F13A1 HDAC6 HTR1F HDAC8 P2RY12 TNFRSF1A TLR9 EEF2K CDC25C COPS5 MMP11 EIF4H KHDRBS1 APLNR ADCY5 CTSF IMPA1 DAO ABCB1 JAK3 TRAP1 FES MRGPRX1 MAP2K1 WDR5 CHRNA3 CSF1R MLYCD ALPG L3MBTL3 CA6 EIF2AK3 TYK2 PAM TK2 CX3CR1 LATS2 PI4KA LTB4R NOS3 TRPC4 TGFBR1 GFER HRH4 MMP1 EGLN2 PLA2G10 HKDC1 CHRNA7 HTR1E C1R CASP1 GNAS CASP6 GLO1 ALPI GPR17 IL5 NEK7 PROC TNF SLC1A1 S1PR3 PDE4C BMPR1B HMOX1 AOC3 SSTR2 P4HB PDE6D SGK1 PTGES2 AKT1 PAK2 CDK14 DCLRE1C TYRO3 HCN4 ICAM1 HTR2B RBP4 KCNN4 NOD2 TIE1 BDKRB2 EPHA2 OPRK1 PRKD3 CMA1 HTR5A MAP2K3 PLA2G1B POLH HTR1A ICMT CYP2C19 CTBP1 DMPK CREBBP PKD2 CASP8 STK35 P2RX1 MLNR ALB GALR1 TRHR HSD11B1 PRSS1 POLB GLS COMT THRA CHAT SLC5A2 HDAC4 WNT3 PRKCE ADA KLK5 HRH3 HSP90B1 MPI CSNK1G2 PTGS2 NTRK3 HIPK4 CBX1 CAMK2A MAP2K7 PRKD2 TNNI3K CTNNB1 PRCP DAPK2 TACR3 LPAR3 PDE6A MGAM PRSS8 MYLK3 SLC22A12 TLR2 GSK3A CENPE RELA ERBB4 NEK6 ALOX12 GLI1 CYP2J2 BMPR2 MAP3K13 AVPR1B MC4R DYRK1A RAPGEF4 FAAH CYP3A4 BMX PRKG1 NFE2L2 TMPRSS15 SLC1A3 PIP4K2A P2RY4 EPHA7 SOAT2 GRM5 WEE1 THPO S1PR4 TK1 PTK2 CAMKK2 CXCR1 KLF5 MLLT3 HSP90AA1 PNP CA7 INSR SIGMAR1 KCNA5 MMP2 PIM2 EPHB2 ATAD5 C5AR1 PPARG MARK1 TDP2 PGR CTSE GRK6 MYLK KCNJ2 CTDSP1 C1S PPP5C OXGR1 MAP3K9 MAP3K14 PIP5K1A ERBB3 P2RX2 IRAK4 DAGLA NTRK2 NPY5R METAP1 CCKAR RARG PTAFR BIRC2 EPAS1 BACE2 NTSR2 RARB CLK2 AGTR1 RORC ALDH1A1 UTS2R MAP3K10 APP ERCC5 CCR5 PGC NPC1L1 CYP1B1 ABAT PRKG2 PRKCQ PTK2B ANPEP RPS6KA6 EIF4E P2RX3 PARP2 EBP CDC25B ADAM17 PRKCH GSR STAT1 QPCT LMNA TUBB1 TLR8 HDAC1 ADRA2B ECE1 SIK1 PLA2G7 PCK1 CHRM3 EZH2 BCL2 CDC42BPA GALR2 MAPK14 LTA4H STK26 MELK MTTP IARS1 ABCC9 GPR32 NFKB1 DPP7 GRB2 PRKX LTK FBP1 CTSL ACOX1 CYP19A1 AKR1B10 ANKK1 CDKL2 ENPEP MAP3K4 XDH NMT1 CRHR1 UGCG KCNH2 PGGT1B ACVR1B SLCO1B1 LIPE F12 JAK1 SERPINE1 GABRA1 SLC5A1 KDM4A NOS2 TERT RORA NFKBIA ALOX5AP PORCN CLK1 LYN EPHA6 SGK2 KARS1 ERG FFAR4 GPR35 ESR2 TSSK2 CAMK2B KMT2A NCEH1 PDK1 GRM4 ADORA3 DLG4 CBX7 UTS2 CCL2 TNK1 NCOA1 DDR2 CACNA2D2 MOGAT2 MITF GRIA2 SMO PIN1 MCHR1 ADORA2A CHRM5 NPFFR1 PHKG1 AR CHRM4 LIMK2 NCOA3 DUSP6 RACGAP1 MIF SMG1 TEC PRF1 HTR1D CNR2 STS MATK MDM2 KCNQ1 PDGFRA MGAT2 PSMB1 S1PR2 LDHB ADM MAPK13 APOBEC3F APAF1 PRKCG CHRNA10 SLC18A3 RAD54L EGFR TNKS CXCR3 CTRC ADCY1 SLC6A1 PAK3 BMP4 NR1I2 GART TMPRSS11D PDE2A TYMS DUSP3 PTGER4 SLC16A1 WNK3 PPARA F2 EPHB3 GCGR GHRL SLC22A2 PPIA BRCA1 PDGFRB ABCG2 OPRM1 AXL CSNK1A1 MEN1 GRM3 DRD4 KCNK3 PSMD14 RIPK1 RORB CTSD PRKDC MAP3K5 L3MBTL1 PHKG2 CTSK HPRT1 TLR4 DYRK2 ALOX15B LRRK2 FPGS YES1 CAMK2G ATXN2 CETP RIPK2 TACR2 KCNN3 CAMK1 PIM3 HRH1 CDK17 CYP17A1 SRPK3 TKT CTSC SQLE MAP4K2 VCP WRN TOP2A RIOK3 GCKR KDM1A NUAK2 JAK2 DDR1 RPS6KA1 FLT4 SPHK1 CSNK2A2 PDE4B RAD52 FPR1 CXCR4 PDE3B ACVR1 AKR1C2 BCL2L1 SIRT2 TOP1 NPY2R PAK1 ESRRA KIT NOS1 BCHE NPY1R CPA1 PCSK6 STK16 NLRP3 ACACA GRIK3 BRD4 CCKBR ACACB STK36 MYLK2 PGA5 BIRC3 CTSA F9 RXFP1 RAC1 NQO1 DOT1L TSPO DCK AKR1B1 UBE2N TAOK2 NAAA ASAH1 CYP2B6 P2RX4 MTNR1A CALCRL GLRA1 RECQL FRK G6PD KLK1 USP1 HIPK3 GNRHR ITGA4 ABCC1 GRIN2D PLAU GRIN2B AADAT ABHD6 STK33 MINK1 ROS1 MTOR SCNN1A KMO CDK5 PDE1C RXRG APOB NPFFR2 TSHR PKN2 SIRT3 SENP7 MBTPS1 SENP8 ACR TXK MAPK7 GLA HSD17B10 PLA2G2A EGLN1 ADK ACE2 PKN1 DRD1 ALDH2 TBXA2R AURKA IRAK3 ST14 PIK3CG SENP1 RIOK1 ACVR2B FDPS NR3C2 ACHE SMAD3 CCR2 ULK2 PTPN12 FLT3 SCN10A PSMB8 SIK2 PPP1CA BLM DCLK1 DYRK4 UGT2B7 PTPN5 BLK PRKAA2 NRP1 MAPK9 HTT SORT1 CA2 PTPN7 ITGAV PTPN22 GCK BACE1 IDO1 CNR1 GPR142 PRKCI KLK7 PTGDR PMP22 ASIC3 PADI1 IGF1R GRIK2 AVPR2 PDE11A TSG101 AKT2 PRKCA SLK NR1D1 AKR1C3 ALKBH3 CXCL8 CAMK1G TPTEP2-CSNK1E DHODH KLKB1 LPAR2 PTGER3 SOAT1 ELOVL6 FUCA1 F11 PRKACA NEK4 PTGIR CACNA1B CPB1 GRIA3 SGK3 ELANE MCOLN3 HMOX2 FASN ITGA2B THRB MAP3K11 MAPKAPK2 PTGES PTGDR2 PDE4A GRM6 PDPK1 PTPRC MAPT CDC42BPB CAMK2D NOX4 NPSR1 CYP1A2 PAK5 CHUK REN SSTR3 BRAF GAPDH CHEK2 PYGM SLC6A5 TYR P2RX7 PYGL RARA HTR7 GAA NT5E SLC12A5 CASP7 CDK4 EIF2AK1 PLAUR TP53 ADRB1 BTK PIP4K2B CAMK1D ACLY CASP2 EPHB4 SELP EPHA5 DPP8 CYP11B2 TTR FCER2 RHOA MMP14 BAD PLK4 CACNA1H PDE8B MGLL PTGER2 LNPEP AAK1 ABL2 PTPRA LDLR RPS6KA4 RGS8 RXFP2 BDKRB1 APEX1 FABP4 NR2E3 SLC1A2 GRK1 CAPN2 NQO2 IMPDH2 ADRA1A MAP3K20 ERBB2 PRKCZ NUAK1 CSNK1G3 NR0B1 STK10 EHMT2 F3 ADRA2A CYP1A1 FGR KDM4E CDK8 TMPRSS6 CDK6 PRKD1 CA9 AHR NAT2 TAOK1 POLA1 PIK3CD NR1H3 PDE9A P2RY6 CYP11B1 GHRHR VDR GRM1 HLA-DRB1 DDIT3 IRAK1 SPHK2 DSTYK GRM8 PDE4D CDK7 HPGD KCNQ2 FAP IDE CA14 PTPN11 FSHR F7 SCN4A P2RY14 BRD2 GRIK5 ULK3 GHSR HCN1 PLK3 SENP6 MAOA LIPG SUMO2 GPR119 HPSE MARK4 HMGCR CSNK1G1 HPGDS SLC5A4 PIK3CA TPSAB1 MET HTR3A SLC10A1 FYN PSMB2 FURIN PTPN6 TPH1 ADRB2 HASPIN CLK3 VCAM1 SCN5A LGMN MAG ENPP2 AMPD2 CLK4 ALK FGFR3 TRPV4 AMD1 GPR55 TLR7 ADAM9 TRPM8 KAT2A CCR4 MAP3K7 NR5A2 GRIA4 CSNK1E TRPV1 DRD5 HTR2A CYP26A1 RGS19 FER MAPKAPK5 HIPK1 HSPA5 MPO NR4A1 SLC5A7 SMPD1 LPAR1 BMP2K S100A4 GALK1 GRIA1 TNKS2 NOX1 AHCY GRK4 GABRA5 KIF11 GRM2 PKM LSS ALOX5 NISCH HCAR3 SRD5A1 CTSG ULK1 HDAC9 APOBEC3G AKR1A1 FPR2 XBP1 DRD2 IMPDH1 HBB GBA1 SLC22A6 PIK3C2B PLA2G4A FFAR1 F10 STK11 PABPC1 RAD51 SHBG PKLR ZAP70 FKBP1A CFTR GRPR NEK3 SBK1 CCR3 BMP1 LHCGR HCRTR2 RAPGEF3 AGER PIP4K2C SFRP1 ADRA1D SSTR1 TRPA1 TNIK EPHB6 CES2 MAPK10 CDC25A CHEK1 CA3 QRFPR PDE5A PTGDS PAK6 CDK19 ADRA1B LAP3 CACNA1S PASK PLA2G5 KCNMA1 NOD1 TPP2 EIF2AK4 PADI2 CXCR2 CYP24A1 ADORA2B HSD17B3 LARGE1 MAPK3 DAPK1 MMP12 HTR6 RIOK2 ACVRL1 SUCNR1 METAP2 GAK HCRTR1 HSD17B7 NAT1 ADAM10 PLIN1 KDM4C HTR2C HNF4A EIF4A1 PREP BIRC5 SHH MST1R MPHOSPH8 CA13 FLT1 COQ8B PTPRF NR3C1 EPHB1 SLCO1B3 NEK2 CSGALNACT1 PNMT STK3 MAP3K8 SMN2 GRIN2C TGM1 CDK1 DGAT1 MAP2K5 PLK2 MAP4K5 PDE10A HRH2 HSD11B2 SLC6A9 OPRD1 LDHA MCL1 RPS6KA5 CSNK2A1 GPR183 TSSK1B EPHA3 ABL1 CPB2 KDR DNMT1 JMJD7-PLA2G4B DYRK3 MC1R PFDN6 STK24 SELL SRC EIF2AK2 MTNR1B CHRM1 CDK9 NTSR1 SLC29A1 MC3R SUMO1 MMP16 PARP1 HIPK2 RGS4 DPP9 GALR3 ERAP1 NSD2 MARK2 RGS7 DPEP1 CCR8 MAP2K4 CDK18 HRAS MAPKAPK3 UPP1 AGTR2 CAPN1 VRK2 GZMB ITK FGFR1 PROKR1 MAPK12 MAP4K1 RXRB GABRA2 SRD5A2 MAPK8 MAOB CHKA CASP3 GRIK1 OXTR BRS3 CAMKK1 SRPK2 POLI SLC47A1 NPC1 KAT2B AURKC SLC27A1 BAZ2B VIPR1 IDH1 SELE RGS16 PBK ACP1 CTSS BCL2A1 PRKAA1 PPOX CYP51A1 STK17B PTPN2 XIAP SCD ATG4B SLC6A4 GRM7 AGPAT2 PSMB5 GMNN GYS1 NTRK1 EP300 CARM1 ESR1 PLD2 PIM1 APOBEC3A PCNA JUN CA5A ADORA1 MAP2K6 PI4KB CGA MAPK11 ROCK2 PTGER1 PDE7A PTPN1 ALOX15 DNM1 EPHX2 PTBP1 SYK SORD CTSV ADRA2C SLC9A1 MCHR2 DRD3 CSNK1D CCL5 CES1 PTK6 TACR1 CHRNA6 CTSH PDE3A CAMK4 TARDBP EDNRB NR1H2 CACNA1D TBK1 MAPK15 C3AR1 MAP3K3 CTRB1 DUT LIMK1 PLK1 CACNA1C

Column: 13321_2017_Article_203.nxml--Target
Caption: were used as input features. The performance of binary classification is given in Table **2**  Performances of fivefold cross-validation for 18 targets using SVMPPARAMMP2MAOANR1I2TMPRSS15HSD17B10KDM4ELMNATDP1TARDBPALOX15BRCA1DRD2GSK3BJAK2POLKFEN1HDAC3
Genes (18): TDP1 KDM4E DRD2 FEN1 TARDBP PPARA NR1I2 POLK LMNA TMPRSS15 HSD17B10 JAK2 ALOX15 GSK3B HDAC3 BRCA1 MAOA MMP2
